Paper: PMC11324514
Gene lists read by software from the paper's tables and supplementary files (Rummagene). Names were converted to human gene symbols, whatever the organism studied; row order is not kept.

Column: 41586_2024_7726_MOESM4_ESM.xlsx-1h-gene_name
Genes (21): CGNL1 F13A1 SCRN3 GSDMA DIAPH3 CHAF1B VWF IQGAP3 ZCCHC17 ANLN EPB41L2 POLA2 FBN1 SLC4A1AP DSG1 BLMH OCLN USP53 CDK1 TJP1 CDK5RAP3

Column: 41586_2024_7726_MOESM4_ESM.xlsx-3h-gene_name
Genes (82): TMED5 SEMA3C TANC2 LMO7 IQGAP3 A2M TJP2 TGM1 NEBL MARVELD2 FGD6 ABLIM3 DSG1 CLPTM1 CASKIN2 HMGA1 CCN1 MISP DYRK1A LIMD1 CGNL1 ARHGAP32 USP6NL CDK1 CIT DNMBP TNS4 PARD3 KIF14 CDK5RAP3 SIPA1L1 FBN1 SHROOM2 DSC3 MAGI3 H1-2 ANLN MAGI1 ITGA2 PPP1R13B ZYX SHROOM3 SPCS3 ITGB6 TBL1X LRPAP1 OCLN SUN2 ITGB8 FRMD4B PARD3B SDR9C7 TGFBI CCDC50 PARK7 SLC39A7 AFDN PDLIM2 VWF SHCBP1 CLDN4 HMGN1 RAPGEF6 SHROOM4 CGN DIAPH3 PLEKHA6 LPP TGFB2 NECTIN2 GNG5 CXADR ERBIN SORBS2 WIPF2 USP53 SIPA1L3 TJP1 EDN1 DLG5 GAB1 USP40

Column: 41586_2024_7726_MOESM4_ESM.xlsx-18h-gene_name
Genes (113): TGFB2 CD302 MANBA VMA22 SLC39A7 PCSK5 ITGB8 NOLC1 PRPF38A AFDN F11R MAGI1 DSG2 PATJ ADGRF1 ERBIN MIA3 NOTCH2 CCDC47 ZCCHC17 ATP5PB SORBS2 CLPTM1 ITGB1 USP53 TOR1AIP1 KIAA1217 TJP1 EPHB2 PPP1R13B SHROOM2 CDK1 FGD6 ITGB4 CTH L1CAM CIT SIPA1L1 NACA SIPA1L3 SH3RF1 DSC2 LZTS2 OCLN PKP3 ACAA1 HMGCS1 IQGAP3 SPCS3 ITGB6 FERMT3 PKP2 NEBL SCRIB IGF2R TNS4 PLK1 MKI67 DSP AURKA CDH6 CD109 SSR1 USP6NL VWF TIMP3 PARD3B RAPGEF6 ARHGAP32 TINAGL1 DSC3 RACGAP1 DSG1 CGN JUP MISP GSDMA DIAPH3 TOP2A DLG5 TJP3 SARAF CKAP4 CTSB ZDHHC5 ANLN TJP2 PLEKHA6 MET LPP ARHGAP29 MAGI3 MFGE8 PKP4 TAS1R2 SDR9C7 KIF23 RAPGEF2 PARD3 LMO7 PSAP ABLIM3 CGNL1 IRS1 SRRM2 FZD6 ITGA2 SHROOM3 LONP2 CD82 GNG5 CXADR FBN1

Column: 41586_2024_7726_MOESM5_ESM.xlsx-heatmap_2-Unnamed_0
Genes (30): NECTIN2 TJP3 LIMD1 AFDN PKP4 F11R CGNL1 LMO7 ARHGAP29 USP53 FZD6 LPP PLEKHA6 PATJ TJP1 TJP2 SHROOM4 SHROOM2 MAGI1 PARD3 MAGI3 CDH6 YBX3 SHROOM3 CGN OCLN PARD3B IQGAP3 CLDN4 CXADR

Column: 41586_2024_7726_MOESM6_ESM.xlsx-FP-noH2O2-gene_name
Genes (41): FN1 FGG WDR44 ACACA EIF5B NOSIP POF1B PWP2 PCCA RBM3 HEATR1 HP1BP3 DHRS2 NUP155 IGFBP7 MCCC1 HAL RNPS1 FBN1 DSC1 ARG1 CYP4F8 PNN EHD2 FCHO2 FBLN1 DKC1 PMPCA DSG1 PRC1 PC RPL14 APOB LAMP1 RRBP1 RPS27A CRYAB GCDH CIT DHRS13 UCHL5

Column: 41586_2024_7726_MOESM6_ESM.xlsx-FP-ER_GO_0005783
Genes (147): JAGN1 PTGS2 RPL27 RPL36A VMA22 SEC22B COL5A2 HSP90B1 SCARA3 PTGIS P4HA2 DDOST NUP210 P3H2 GPX8 ERP29 SEL1L PDIA3 STT3A ERLIN1 RPL4 HADHB ERP44 TOR1A SARAF CNBP UGGT1 HNRNPR RPN2 IKBIP APOD RCN1 LMAN1 HYOU1 COL18A1 VCP TMED7 PLOD1 AGR2 HSPD1 HSPA13 CAT OS9 COL1A2 LAMC1 PRDX4 ADAM10 SERPINH1 PDIA5 SYNCRIP RTN4 TMED10 B3GLCT FGG DNAJB11 ERGIC1 CCDC47 MIA3 RPS3A PREB COL4A2 SUCO PLOD3 APP SRPK1 FADS2 CRAT B2M CANX GANAB RCN2 P3H1 SEC11A DNAJC10 APOB MYDGF CLCC1 ERAP1 MANF LAMB1 LPCAT3 LRPAP1 EMC1 RRBP1 CRTAP MOGS CALU HSPA5 NOTCH2 DNAJB12 TMED9 NCLN EMD CYP51A1 PRKCSH SLC39A7 CKAP4 P4HB VWF IGFBP7 SET CDK1 FDFT1 ERO1A ASPH TMEM43 PNPT1 STT3B RPS21 FKBP9 COL17A1 LTBP1 SIGMAR1 FN1 SPCS3 SSR1 TMED5 COL5A1 SPP1 PDIA4 PDIA6 MFGE8 FBN1 MINPP1 RPL18 TPD52 LOXL2 RPL6 ARHGAP32 GNAI3 EDN1 P4HA1 TXNDC5 ERLEC1 CTSZ COLGALT1 EIF2AK3 ERLIN2 TAPBP CAVIN1 MLEC COL4A1 PARK7 FKBP10 TMX3 PLOD2 RPN1

Column: 41586_2024_7726_MOESM6_ESM.xlsx-FP-GOLGI_GO_0005794
Genes (55): IGF2R SCARA3 PCSK5 GANAB USP6NL ADAM10 SPP1 PEBP1 GAL3ST2 MUC1 P3H2 HSPG2 NOTCH2 CAT SNX1 LRPAP1 RABGAP1L CLCC1 UBA5 ERGIC1 B2M TMED5 TMED7 TMED9 MIA3 APP GALNT7 CLTB TMED10 FAM3C C1GALT1 DNMBP CLTC PLOD3 TGFBI CALU FGD6 TMEM43 CLINT1 CTSZ GNAI3 TAPBP TOM1L1 LMAN1 GTPBP4 ARHGAP32 SH3RF1 SLC39A7 MAPRE1 PREB SEC22B CLTA BST2 HSPD1 CIT

Column: 41586_2024_7726_MOESM6_ESM.xlsx-FP-Mito_GO_0005739
Genes (183): SCP2 PMPCB ECHS1 OXCT1 ETHE1 MCAT LETM1 C1QBP SDHB SSBP1 AUH SUCLA2 DAP3 PDHX DUT ACADS TXNIP TP53BP2 MRPL1 NFS1 PCCB PYCR2 ACADVL PDPR PPIF FOXRED1 HSD17B10 DBT POLDIP2 P4HA1 ECI2 ATP5IF1 MDH2 MRPL37 CDK1 GFM1 MRPL43 COX5B ACAT1 PEBP1 IARS2 UQCRQ UQCR10 MRPS2 IDH3B NBR1 HIBADH PPP1R13B GSTK1 ACADM AK4 MRPS35 FH ACAD9 VARS2 MRPL11 PDHB CAT PTRH2 NDUFV1 SQOR GLS ACAD8 LONP1 MTHFD2 YARS2 HDHD5 MRPL39 ACO2 SUPV3L1 GADD45GIP1 MRPL3 GLUD1 PMPCA PTEN MRPL44 PC VWA8 MTPAP ALDH18A1 VDAC3 HSD17B8 TRAP1 ALDH6A1 AGPS FAM162A PDF HADHB KIFBP HSDL2 MRPL20 ISCU MRPS17 NIPSNAP2 NME1 AFG3L2 CARS2 ACAA2 ACSF2 SLIRP HSPD1 NDUFS6 IDH3G MRPS9 CS DLAT MRPS23 SUCLG1 ATAD3A SDHA ALDH1L2 TIMM44 SOD2 MRPS7 PITRM1 LRPPRC ALDH5A1 ETFDH PNPT1 IVD NDUFV2 SHMT2 NDUFA7 FECH HADH NDUFS1 DECR1 PARK7 NDUFA2 MRPS16 DARS2 PCCA GCDH MRPS31 PYCR1 IDH3A CPT2 MRPL21 DHRS2 MRPL19 ETFA IDH2 ACSS1 MTHFD1L OGDH DLST PCK2 SUCLG2 ME2 TFAM ACADSB TUFM COX4I1 FASTKD4 ETFB ATP5F1A PDK3 MCCC1 OAT HSPA9 NDUFS7 HMGCL PTCD3 ATP5F1B PDHA1 CLPX PRDX3 TSFM BCAT2 NDUFA10 MCU CAVIN1 HSPA5 HADHA MCCC2 POLR1G CRAT ACOT9 GNPAT NNT ACAD11 TDRKH PON2

Column: 41586_2024_7726_MOESM6_ESM.xlsx-FP-RIBO_GO_0005840
Genes (41): PTCD3 MRPL3 CANX MRPL1 PNPT1 RPL18 MRPL39 DAP3 RPS19 GADD45GIP1 RPL6 RPL31 MRPL37 MRPS35 RPS21 MRPS17 RPL36A RRBP1 MRPL21 APOD MRPS9 MRPS23 MRPS31 EIF2AK3 MRPL44 RPL35A RPL22L1 MRPS16 RPS7 RPL27 MRPS2 MRPL20 MRPL43 RPL4 MRPL19 NDUFA7 RPS3A MRPS7 RPL13A MRPL11 RPL14

Column: 41586_2024_7726_MOESM6_ESM.xlsx-FP-no_H2O2_ctr
Genes (40): CYP4F8 GCDH FBN1 ARG1 RPS27A DHRS13 CRYAB ACACA PCCA EHD2 PRC1 LAMP1 COQ10B FBLN1 HP1BP3 RNPS1 DHRS2 PMPCA APOB RRBP1 IGFBP7 PC EIF5B UCHL5 PNN PWP2 RBM3 DKC1 HAL RPL14 MCCC1 NUP155 FCHO2 WDR44 FGG FN1 HEATR1 POF1B CIT NOSIP

Column: 41586_2024_7726_MOESM6_ESM.xlsx-FP-Ribosomal_Hung_et_al
Genes (68): RPL10A EIF5 RPL13 HNRNPC RPS13 RPL10 RPS26 RPLP1 HNRNPA2B1 RPS10 FAU RPL32 RPL12 RPS23 RPL3 RPLP0 RPL23 RPS16 RPL37 UTP23 RPL14 HNRNPA1 RPL9 RPL36A RPL24 RPS7 RPS14 RPL8 RPS15A RPS18 RPS19 ETF1 EIF4A1 RPL18 RPL27A RPL19 RPS25 RPL11 RPS24 RPS3A HNRNPA3 RPL15 RPL27 RPL7A RPL26 RPL18A RPS27A RPL22 RPL35 RPS8 EEF1G RPS9 RPL23A EIF4H RPL21 EIF4B RPL17 RPS2 RPS11 EIF5A2 RPL28 RPL6 RPS6 HNRNPD EEF1A1 HNRNPK HNRNPU HNRNPH1

Column: 41586_2024_7726_MOESM6_ESM.xlsx-FP-ER_Hung_et_al
Genes (132): APOA2 INS MZB1 CFP PROC F2 RCN3 GPX7 FOXRED2 COL19A1 COL18A1 NTF4 HSPA5 COL1A1 MTTP COL5A2 MINPP1 F7 APOA4 ADAMTS7 PLAUR COL9A3 CYP2W1 PACS2 ARSG COL2A1 GIP CES3 UGGT2 COL6A2 COL8A1 F8 EDEM3 CES1 COL10A1 BGLAP COL3A1 LIPC POGLUT1 SELENOF PDGFB PDIA2 GBF1 COLGALT1 P3H1 COL15A1 COL4A1 SERPINA1 COL28A1 PDIA3 ARSI SUMF1 POGLUT3 ADAMTS5 COL8A2 RDH5 CALR3 COL27A1 P4HB COL11A1 ESD FMO1 ERLEC1 PDIA6 PDGFC RCN2 POGLUT2 DNAJC3 CALR CTSC TOR1A COL16A1 COL4A3 COL1A2 TXNDC5 COL21A1 SERPINH1 CES2 MYDGF H6PD FKBP10 SPON1 COL5A3 P4HA3 COL9A2 HSP90B1 COL7A1 TOR3A COL9A1 PROZ RCN1 COL20A1 F5 COL6A3 ERO1A GCG B2M ARSJ PDGFD COL4A6 WNT3A P4HA1 ADAMTSL1 P3H2 P4HA2 ERP27 THBS1 PTGS2 PRKCSH WNT5B PDGFA ADAMTSL4 COL4A4 COL12A1 APOA1 CNPY3 GAS6 EOGT EDEM2 COL5A1 RNASET2 ARSA COL4A5 CERCAM PDIA5 ERP44 ARSB COL6A1 COL22A1 F9 COLGALT2 FKBP14

Column: 41586_2024_7726_MOESM6_ESM.xlsx-FP-OMM_Hung_et_al
Genes (77): RHOT2 PLD6 FIS1 WASF1 RNF185 GPAT2 SYBU RAF1 DNM1L NLRX1 STING1 MFN1 CYB5B SAMM50 RMDN3 MAOA HK1 TOMM5 VAMP1 CPT1B MGST1 VAT1 MTX1 BCL2 PGAM5 URI1 DDX3X TOMM20 TOMM6 MYO19 BNIP3 MTARC1 MTARC2 GK MFF CPT1A AIFM2 MAOB FUNDC1 ABCB6 MLX MFN2 GPAM MLXIP MTX2 RAB11FIP5 MTOR PINK1 AKAP1 TSPO LETMD1 TOMM40 MUL1 TOMM7 MIEF2 MARCHF5 CPT1C MAVS GDAP1 MSTO1 CYB5R3 PRNP MCL1 MIEF1 TOMM70 SYNJ2BP RHOT1 CISD1 USP30 HK2 TOMM22 SLC44A1 ACSL1 VDAC3 TOMM34 BAK1 VDAC2

Column: 41586_2024_7726_MOESM6_ESM.xlsx-FP-ribo_code
Genes (27): MRPL11 MRPL1 MRPL20 MRPL39 RPL6 RPL35A MRPL3 MRPS35 RPL18 MRPS9 MRPS16 MRPS7 RPL31 MRPS23 MRPL37 DAP3 FAU RPL13A MRPL19 MRPS31 MRPL44 RPL27 RPS21 RPL14 APOD RPS3A RRBP1

Column: 41586_2024_7726_MOESM6_ESM.xlsx-FP-mito_code
Genes (104): NNT ACAD11 KIFBP DAP3 PC ETFDH CDK1 MCU PDK3 MRPS7 SDHB AUH AFG3L2 HSD17B8 FH IDH3A MCCC2 DECR1 NDUFV1 CLPX LETM1 POLDIP2 NDUFV2 MRPL19 CAVIN1 OGDH SSBP1 ACO2 VWA8 MRPL44 DLST MRPL3 ETHE1 NDUFS6 DLAT AK4 GADD45GIP1 NDUFA2 MTHFD2 COX5B ME2 MRPS35 DARS2 IDH3B PTRH2 CAT HSPD1 HSPA9 HSDL2 ALDH6A1 PMPCA MRPL11 TIMM44 UQCR10 MRPL1 MRPS16 NDUFS7 ATAD3A PARK7 ADO MRPS23 DBT PDHA1 MRPS9 SUCLG2 PTCD3 MRPL39 FOXRED1 SUCLA2 SLIRP NIPSNAP2 MCCC1 PITRM1 NFS1 ALDH18A1 COX4I1 YARS2 IDH3G MTPAP MCAT C1QBP ACAT1 ACADSB HMGCL GCDH ACAD9 TUFM PMPCB SUCLG1 MRPL37 MRPS31 P4HA1 TFAM ALDH1L2 ATP5IF1 ISCU UQCRQ MRPL20 HSD17B10 VDAC3 FAM162A NDUFA10 OAT FASTKD4

Column: 41586_2024_7726_MOESM6_ESM.xlsx-FP-ER_code
Genes (65): PREB P4HB GNAI3 JAGN1 PLOD2 PDIA3 ERAP1 HSP90B1 LRPAP1 APP IKBIP TMED5 SEL1L ERLIN2 APOD HSPA5 CKAP4 GANAB SSR1 SERPINH1 PRDX4 SLC39A7 RPN2 PTGS2 CLCC1 RRBP1 MIA3 RPN1 P4HA2 P3H2 PDIA6 SPCS3 COLGALT1 PDIA4 PARK7 PDIA5 ERO1A CRTAP MOGS DNAJC10 FDFT1 STT3B VWF DDOST TXNDC5 TMX3 SARAF TAPBP HYOU1 OS9 SIGMAR1 AGR2 PRKCSH RPL18 P4HA1 PLOD3 SEC11A RPL27 VMA22 PLOD1 ASPH NCLN CANX STT3A CALU
